Source: Rummagene, which extracts columns of genes from supplementary tables. Genes are given as human symbols even where the study used another organism, and not in the table's order.

Genes (8): KLK4, KIAA2013, SORD, GET1, SYCE1, MYO1D, SPRN, IGF1R
Column: v1.xml-TABLE_1-Gene

Genes (7): SNU13, IGF1R, SVOPL, L3MBTL1, BLCAP, GNAS, MEST
Column: v1.xml-TABLE_2-Gene

Paper: PMC8349775
